Paper: PMC7655145
Source: Rummagene, which extracts columns of genes from supplementary tables. Genes are given as human symbols even where the study used another organism, and not in the table's order.

Column: 10489_2020_Article_1920.nxml--F
Caption: algorithm has been carried out is 20 times. The results of Tables 15 and **16**  Comparison of MVA and existing metaheuristic methodsF8F9F10F11F12F13
Genes (5): F11, F8, F10, F12, F9
